Paper: PMC13729098
Gene lists read by software from the paper's tables and supplementary files (Rummagene). Names were converted to human gene symbols, whatever the organism studied; row order is not kept.

Column: v1.xml-TABLE_2-Gene_symbol
Genes (16): ANXA3 BPI CCL20 CEACAM6 CEACAM8 CXCL6 IL1B IL6 MMP8 NLRC4 PADI4 PGLYRP1 RETN RNASE3 S100A12 S100P
